Paper: PMC11804313
Gene lists read by software from the paper's tables and supplementary files (Rummagene). Names were converted to human gene symbols, whatever the organism studied; row order is not kept.

Column: ALL-80-474-s001.docx-2-Marker
Genes (6): CD163, CD4, FOXP3, GATA3, KIT, METRNL
